Gene lists read by software from the paper's tables and supplementary files (Rummagene). Names were converted to human gene symbols, whatever the organism studied; row order is not kept.

Genes (20): ATM ATRX BRAF BRCA1 BRCA2 BRIP1 CHD4 KMT2A MDM2 MEN1 PHOX2B PTPN11 RAD51 RB1 RET SDHA SETD2 TP53 TSC2 WRN
Column: v1.xml-Table_4-Genes

Paper: PMC13661408
